Source: Rummagene, which extracts columns of genes from supplementary tables. Genes are given as human symbols even where the study used another organism, and not in the table's order.

Genes (12): AVPR2, EDNRA, S1PR1, TRHR, NTSR1, BDKRB2, PTH1R, HTR2C, DRD1, AGTR1, OXTR, TACR1
Column: NIHMS1881980-supplement-Table_S1.xlsx-Table_S1-Abbreviation
Caption: a luminescence fold change (FC) (Figure 1D). We selected a set of 23 GPCRs (**Table S1**)

Paper: PMC10030194
